Paper: PMC4383508
Source: Rummagene, which extracts columns of genes from supplementary tables. Genes are given as human symbols even where the study used another organism, and not in the table's order.

Column: pbio.1002114.s010.xlsx-Sheet_A-Upstream_regulators_with_activation_score_z_2_0_for_each_of_the_three_knockdown_conditions
Caption: p53 was the only upstream regulator common to all three conditions (Fig. 4A and **S1 Table**)  Upstream regulator analysis of microarray transcriptional profiles upon LSD1 and UBE4B single or double knockdowns.The human transcriptome microarray analysis was carried out in triplicates of four conditions, control shRNA (CTRL), LSD1 knockdown alone, UBE4B knockdown alone, and UBE4B+LSD1 double knockdown, all in the presence of misfolded SOD1G85R, as described in the Results and the Materials and Methods. This table contains six sheets (A–F) that summarize the upstream regulator analysis. (A) Activated upstream regulators with z-score ≥ 2.0 for each of the three knockdown conditions, LSD1 alone, UBE4B alone, and (UBE4B+LSD1), as compared with the control. A z-score over 2.0 indicates that the particular upstream regulator is significantly activated because its target genes are differentially regulated accordingly in the experimental dataset. Note that the expression levels of the upstream regulators are often not changed. (B) Upstream regulators in the double UBE4B+LSD1 knockdown cells, with stringent p-values of overlap (p < 0.005) but any z-score. Activation/inhibition of upstream regulators with z-score between -2.0 and +2.0 is considered statistically nonsignificant and therefore not predicted. Upstream regulators with z scores ≥2.0 and ≤–2.0 are considered in an “activated” or “inhibited” state, respectively. (C) Expression analysis of 130 p53 target genes that are differentially regulated in the UBE4B and LSD1 double knockdown compared with the control. 49 “activated” genes are those whose actual changes are in agreement with the predicted direction in the event of p53 activation. 35 “inhibited” genes are those whose actual changes are opposite to the predicted direction in the event of p53 activation. Another 44 “affected” genes are those that are differentially regulated in the experiment but without IPA-predicted directions. (D, E, F) Lists of all upstream regulators in each of the three knockdown conditions, LSD1 alone, UBE4B alone, and both, as compared with the control.(XLSX)  Click here for additional data file
Genes (14): BRCA1 CD24 CDKN1A CHUK EGR2 GATA4 IKBKG MAPK14 MYC MYOD1 STAT3 STAT5B TLR9 TP53

Column: pbio.1002114.s010.xlsx-Sheet_A-Unnamed_5
Genes (20): ALDH2 CD24 CYP51A1 ERG HBP1 MYOD1 NELFB NPPB NR0B2 POR PTEN RBPJ SFTPA1 SOCS3 THRB TP53 TP73 TRIB3 ZAP70 ZEB2

Column: pbio.1002114.s010.xlsx-Sheet_A-Unnamed_10
Genes (10): ADIPOQ INSIG1 IRF1 MAPK14 NKX2-5 NR0B2 RBL2 SMARCB1 TP53 TRIB3

Column: pbio.1002114.s010.xlsx-Sheet_B-Upstream_regulators_in_the_double_UBE4B_LSD1_knockdown_cells_with_stringent_overlap_p-values_p_0_005
Genes (30): ALDH2 ATP7B BRD2 CD24 CYP1A1 ERBB2 ESRRA ETV4 FGF8 FOXO3 FOXO4 GRHL2 HOXB3 HRAS INSIG2 L1CAM MBTPS1 NUPR1 OGA PHF1 SBDS SCAP SF3B2 SIN3A SLC29A1 SREBF2 SYVN1 TRIB3 ZFYVE9 ZNF217

Column: pbio.1002114.s010.xlsx-Sheet_C-Unnamed_1
Genes (130): ACTA2 ADA ADH5 ANTXR1 ANXA3 AP3B1 APAF1 APOA1 ARHGAP1 ARHGEF2 ARL6IP1 ASNS ATL3 BNIP3 BTG2 CALU CASP3 CAV1 CCN1 CCNB1IP1 CCND1 CCNG2 CD47 CDH1 CHIC1 CLU CNN2 COMT CYFIP2 CYP1A1 CYP51A1 DAPK3 DCK DDIAS DHCR24 DNAJA2 DRAM1 DUSP1 E2F8 EBAG9 EIF4G3 F11R FAM3C FAS FDPS FDXR FKBP1B FSTL1 FUCA1 GDF15 GNA13 GRB2 GRK3 GSK3B HAS2 HDLBP HMGB2 HMGCR HMGCS1 IDH1 IDH2 IFI30 IGFBP7 KITLG LBR LMO3 LPIN1 LPP MAP2K6 MAPK3 MAPK4 MCM5 MDM2 MED13L MVD NAMPT NANOG NARS1 NFATC2IP NFKB2 NR6A1 P2RX4 PBK PCCA PDLIM5 PLAU PLEKHB2 PLK2 PLPBP PMAIP1 PRDX3 PRKAR2A PRKN PSEN2 PTP4A3 RAD51AP1 RASSF2 RB1CC1 RBL2 RFC1 RFC3 RGS16 ROBO1 RPS6KA1 RRM2 S100A4 SEMA3C SESN1 SESN2 SGK1 SLC19A2 SLC6A6 SOCS2 SPHK1 SPTLC2 STAG1 STAMBP STARD4 TDO2 TERT TFPI2 TIGAR TIMP2 TJP1 TMEM43 TP53I3 TP53INP1 UBL3 VAPA YES1

Column: pbio.1002114.s010.xlsx-Sheet_D-List_of_all_upstream_regulators_in_the_LSD1_knockdown_compared_with_the_control
Genes (161): ABHD5 ADTRP AHRR AIP AKT1 ALG1 ANXA2 ARHGDIG ARID3A ARNT2 ASCL2 ATG5 B3GALT1 BAHD1 BARX1 BCL2 BICC1 BRCA1 CA1 CBFB CCND1 CCNT1 CD24 CDC14B CDH11 CDK4 CDKN1A CHRM2 CHUK CIRBP CLDN9 CLN3 COL4A2 COPS8 CPT1C CR2 CSNK2A1 CTBP1 DNAH5 DNM1L DYNLL1 EGF EGFLAM EGR2 EIF2S1 EIF4G2 ELOA ERBB2 ETF1 F2 FANCA FASLG FOS FSHB GATA4 GBX2 GCDH GDF5 GDNF GFRA2 GLUL GRP GTF2H4 HCST HDAC3 HDAC4 HIF1A HNRNPA2B1 IFIH1 IGF2BP1 IGF2BP3 IKBKB IKBKG IL10 INPP5K IRF6 KEAP1 KISS1 KISS1R KLF16 LARGE1 LHX4 LIN7A LIN7B LIPE LMO4 MAPK14 MAT1A MED17 MICA MLH1 MYC MYCBP MYOD1 NAPB NCOA2 NCOA3 NEFM NEUROG3 NKX2-5 NOC3L NOL3 NOTCH1 NR0B2 NR2C2 NRG1 NRG2 NTRK1 OGA OTX1 PAX7 PCGF1 PDZK1IP1 PEA15 PGF PHF10 PITX1 PLAG1 PLAGL2 PPARA PPP5C PRMT1 PTGIS PUS1 RAET1E RELA RNF40 RPS6KA2 RTN4 S100A2 S100A6 SERPINB4 SETD1A SHH SIM1 SIN3A SLC25A10 SLC29A1 SLC30A9 SOX11 STAT3 STAT5A STAT5B SYMPK SYVN1 TARDBP TAS1R2 TBL1X TBL1XR1 TFAP2A TFF2 TG TLR9 TP53 TRIM16 TRIP11 UPF1 UPF2 WSB1 WWC1 ZBTB10

Column: pbio.1002114.s010.xlsx-Sheet_E-List_of_all_upstream_regulators_in_the_single_UBE4B_knockdown_compared_with_the_control
Genes (285): A2M ABCA1 ABL1 ACACB ACTA2 ACVR1C ADRA1A ADRA1B ADRA1D AFF1 AFP AGT AKAP12 ALDH1A2 ALDH2 ANXA2 ARAF ARHGEF1 ATF2 ATF4 ATM ATP1A1 ATP7B AXIN1 AZGP1 BCAR1 BCL2 BDNF BLOC1S5 BMX BPTF BRCA1 BRD2 BRD7 C1QL1 CACNA1C CAMK4 CAV1 CBR1 CCND2 CD24 CDH13 CDH2 CDH4 CDKN1C CDKN2A CHRM1 CNOT6L COMMD1 CREB1 CREM CSF1 CTBP2 CTNNB1 CTSB CYP2C9 CYP51A1 DRD1 DTNBP1 EGF EGR1 ELK4 EMP2 EP300 EPAS1 EPHB1 ERBB2 ERBB3 ERG ETV4 F2 F2R F2RL3 F7 FAS FGF1 FGF4 FGF8 FGFR4 FIGLA FOXO3 FOXO4 FZR1 GAST GBX2 GDF9 GDNF GFRA2 GLI1 GNAO1 GNE GNRH1 GPER1 GPI GPR68 GRB2 GRP GTF2H4 GTF2I HBP1 HDAC3 HGF HIF1A HINFP HIPK2 HMGA1 HMGCR HNF1A HNRNPAB HRAS HTT IFNA2 IGF1 IGF2 IKBKE IKBKG IL12A IL12B IL15 IL1A IL2 IL27 IL3 IL5 IL6 INHA INSIG1 INSIG2 IQGAP2 IRS1 ITGB1BP1 JAK2 JARID2 KCNIP3 KHSRP KLF15 KNG1 LCAT LRP6 MAP2K1 MAP2K4 MAP2K5 MAPK1 MAPK8IP2 MAPKAP1 MLH1 MNT MST1 MST1R MTA1 MYCBP MYD88 MYOD1 MZB1 NAA30 NDN NELFB NEUROD1 NEUROG3 NFATC3 NFKB1 NGF NHERF2 NOC2L NODAL NOP58 NOTCH1 NOTCH2 NPAT NPC1 NPC1L1 NPPA NPPB NR0B2 NR2E3 NRG1 NTRK2 NUPR1 OGA OXSR1 PAX7 PBRM1 PDGFB PIAS2 PIK3R3 PIWIL2 PLAG1 POMC POR POU5F1 PPARD PPP1CA PPRC1 PRKCA PRKCB PRKD1 PRKRA PROK1 PSMC5 PTBP1 PTEN PTGFR PTHLH PTPN11 RAB7A RACK1 RALGDS RAP1GAP RARA RARG RBBP7 RBPJ RETN RIGI RING1 RND3 RPS6KB1 RUVBL1 S100A6 S1PR2 SBDS SCAP SCD SEMA3A SERPINA3 SFTPA1 SHH SHOX SIGMAR1 SIN3A SIRT2 SLC22A2 SLC29A1 SMAD1 SMAD2 SMAD7 SNAI1 SOCS3 SP1 SPHK1 SRC SREBF1 SREBF2 STAT5A STAT5B STAT6 SUMO2 SUMO3 SYVN1 TAC1 TCL1A TEX11 TFF2 TFF3 TGFB3 TGM2 THPO THRA THRB TICAM1 TMEM8B TNFSF10 TNFSF12 TNFSF13B TNRC6A TP53 TP53BP2 TP73 TRAF3 TREM1 TRH TRIB3 TRRAP TYK2 UTS2 VEGFA WNT1 WNT11 WNT7A YY1 ZAP70 ZEB2 ZFYVE9 ZIC1 ZNF217

Column: pbio.1002114.s010.xlsx-Sheet_F-List_of_all_upstream_regulators_in_the_double_UBE4B_LSD1_knockdown_compared_with_the_control
Genes (166): ACACB ADIPOQ AGT ALDH2 ANXA2 ARID4A ARID4B ATF4 ATG5 ATN1 ATP1A1 ATP7B AVP BCAR1 BMI1 BPTF BRD2 BRD4 CCL5 CCND1 CD24 CDKN2A CFTR CHI3L1 CREB1 CTBP1 CTBP2 CYP19A1 CYP1A1 CYP2C9 CYP51A1 CYP7A1 DLC1 DRD1 EEF1D EGF EGR2 EIF4E EMP2 EPAS1 EPHA2 ERBB2 ERBB3 ERBB4 ERG ESRRA ETV4 ETV5 FGF4 FGF8 FGFR4 FOXA2 FOXO3 FOXO4 GBX2 GLI1 GPI GRHL2 HBEGF HIC1 HMGA1 HNRNPAB HOXB1 HOXB3 HOXD3 HOXD9 HRAS HTR6 HTT IGF2 INSIG1 INSIG2 INSR IQGAP2 IRF1 KIRREL1 KISS1 KLF6 KMT2A L1CAM LCAT LCOR MAPK1 MAPK14 MAPK8IP1 MBTPS1 MDM2 MED13 MITF MLH1 MNT MTA1 MYC MZB1 NAA30 NFYB NKX2-5 NOC2L NPC1L1 NPHS1 NPHS2 NPPB NR0B2 NRG1 NRIP1 NUDT2 NUPR1 OGA PAX7 PDGFC PEX5L PHC2 PHF1 PML POR POU5F1 PPARGC1B PTEN PTHLH RALGDS RB1 RBBP7 RBL2 RBM5 REST RFX2 RNF2 RPS6KB1 RTN4 SBDS SCAP SERPINA3 SF3B2 SHH SIGMAR1 SIN3A SIN3B SIRT1 SLC29A1 SMAD7 SMARCB1 SNCB SOX2 SP1 SPTLC1 SRC SREBF1 SREBF2 SRPK2 SYVN1 TARDBP TBX3 TNFSF12 TP53 TP63 TP73 TREM1 TRIB3 UGDH WNT11 XDH YBX1 ZBTB16 ZEB2 ZFYVE9 ZNF217

Column: pbio.1002114.s001.xlsx-Fig_4C-RTqPCR_validation
Caption: ± SEM. The numerical data used to make this figure can be found in **S1 Data**  Numerical data used in figure preparation.(XLSX)  Click here for additional data file
Genes (9): ACTA2 CAV1 DRAM1 FAS MAPK8 SESN1 STAG1 TP53I3 TP53INP1
